Paper: PMC11571774
Gene lists read by software from the paper's tables and supplementary files (Rummagene). Names were converted to human gene symbols, whatever the organism studied; row order is not kept.

Column: 13008_2024_136_MOESM1_ESM.docx-0-Primary_antibody
Genes (5): CCN1, CCN2, GAPDH, RNF6, YAP1
